Source: Rummagene, which extracts columns of genes from supplementary tables. Genes are given as human symbols even where the study used another organism, and not in the table's order.

Genes (5): TP53, EPCAM, MLH1, MSH2, MSH6
Column: v319.xml-Table_4-Unnamed_1

Paper: PMC11090699
